Source: Rummagene, which extracts columns of genes from supplementary tables. Genes are given as human symbols even where the study used another organism, and not in the table's order.

Genes (15): AKT1, ARVCF, CRY1, CXCL12, CYP1A1, HSD17B4, IL4, LEPR, MGMT, MSH2, PER3, RNASEL, SEMA3F, SRD5A2, XRCC1
Column: v1.xml-Table_2-Unnamed_2

Paper: PMC3169727
